Paper: PMC2862705
Gene lists read by software from the paper's tables and supplementary files (Rummagene). Names were converted to human gene symbols, whatever the organism studied; row order is not kept.

Column: pone.0010218.s007.xls-H-MapLocus
Caption: mtSNPs in the different population groups considered in this study overlap (Table S1 and **Table S2**)  Scores of all the mtSNPs in the different population samples based on H. More details in legend of Table S1.(0.12 MB XLS)  Click here for additional data file
Genes (8): MT-ATP6, MT-ATP8, MT-CYB, MT-ND1, MT-ND2, MT-ND4, MT-ND5, MT-ND6

Column: pone.0010218.s007.xls-H-Shorthand
Genes (14): MT-ATP6, MT-ATP8, MT-CO1, MT-CO2, MT-CO3, MT-CYB, MT-ND1, MT-ND2, MT-ND3, MT-ND4, MT-ND4L, MT-ND5, MT-ND6, TBXT

Column: pone.0010218.s006.xls-HD-Shorthand
Caption: HD values; the first position being assigned to the one that appears most often (**Table S1**)  Scores of all the mtSNPs in the different population samples (AFR = Africans, AFR-AM = “African-Americans”, ASI = Asians, EUR = Europeans, and HIS = “Hispanics”; ALL = all the complete genomes considered as a single group) based on HD. First, the number of times a particular mtSNP shows up when computing the maximum values of HD in every iteration and m values is recorded. The mtSNPs are sorted from those that appear more times in the different iterations to those that never appear. The final score is given according to their relative position in this ranking; from 1 (received by the best mtSNP) to n (number of mtSNP in each panel). The columns indicate, in this order, the position of the mtSNP according to the rCRS [48], the mutational change (all are transitions unless a suffix indicates a transversion or an indel specified), the population sample set (as indicated above), the rCRS variant, the nature of the mutational change (transition, transvertion, or indel), the MapLocus, a shorthand of the locus, the locus description, the coding or non-coding condition of the mutational change, the changed-codon, the amino acid change, the relative position of the mtSNP within genes, the relative position of the mtSNP within codons, and their synonymous or non-synonymous condition.(0.12 MB XLS)  Click here for additional data file
Genes (13): MT-ATP6, MT-ATP8, MT-CO1, MT-CO2, MT-CO3, MT-ND1, MT-ND2, MT-ND3, MT-ND4, MT-ND4L, MT-ND5, MT-ND6, TBXT
